Paper: PMC12147905
Source: Rummagene, which extracts columns of genes from supplementary tables. Genes are given as human symbols even where the study used another organism, and not in the table's order.

Column: mmc9.xlsx-Table_S13-Unnamed_1
Genes (332): LTF, DIABLO, NDUFAF8, SGSH, SNRPD1, PHIP, RAB31, ATP5PD, CXCL2, AHCTF1, NDUFB7, JAGN1, PHYKPL, SLC30A5, PALM2AKAP2, RTF1, RPRD2, NDUFB11, OCIAD1, KPRP, NIF3L1, TXNRD1, CES1, HLA-DPA1, PRSS57, KPLCE, DPF2, CMTM3, TIMM8A, TMEM38A, HLA-DRA, TMEM33, PLEK, SPG7, CD180, SLC39A7, RASGRP4, HPGD, PYCR2, SNAP29, MED23, KRT1, ABCD3, PRDX4, HLA-DRB4, RRS1, TFG, SERPINA3, RAP1A, ATP5MK, GCHFR, SSB, GZMK, GPR84, VAMP5, DSC1, ZC3HAV1L, KERA, STXBP5, CERS2, PIEZO1, PSMD7, KRT77, P2RY8, GZMA, MT-ND4, THOC7, UBE2Z, SYS1, SFT2D3, RPS27, GIMAP1, PKNOX1, S100A7, PTDSS1, CERS6, NDUFV1, SRRM2, TMED1, RBM28, RALB, MT-CO1, RABGGTB, LMAN2L, IDH3B, DNAJB2, THOC2, KRT9, INTS6, DNAJC14, CMTM7, NEK7, MTCH2, DCD, CIB1, CXCL8, COA5, TMEM109, PIK3CB, MAP4K1, SPATA13, NADK2, HACD3, MYG1, MPRIP, SMAP1, SELPLG, TPP1, BANF1, GPR107, ECI1, MAGT1, CEPT1, COX6B1, LORICRIN, HSPA5, NUP153, SLPI, ZDHHC18, C16orf54, TM9SF2, UPF3B, KMT2B, ZBTB11, EBP, TGM3, PWP1, ATP2C1, GADD45GIP1, TMEM41A, CMC2, ERAP2, PSIP1, MARVELD1, RUNX3, MS4A14, BCAT2, FAM76A, AFG3L2, CWC25, PGAP2, FKBP8, OTULINL, LETM1, SLC35D1, PHKG2, ITM2B, LGALS12, NUP107, EEIG1, DENND4A, U2SURP, ALG12, SRPRA, RPS27L, KRT5, KRT2, PUF60, SSBP1, NDUFA13, MBLAC2, NUDT9, SLC66A2, STX11, HPCAL1, ABCA13, FLG2, DLD, NDUFA11, SLC37A4, S1PR4, TMEM218, SLC5A6, RALA, SLC30A7, MACO1, CNPY2, ELOVL5, SERPINB3, PITHD1, LRRC59, GDE1, BRD1, TNFSF13B, GBP5, MSL3, IPO13, KRT10, ATP5PB, SEC61B, IBA57, B4GALT7, TGFB1, TRAF3IP3, H6PD, UQCR10, NFAM1, SPATA6L, LARP4B, TXNRD2, PLRG1, TIMM10, GALNT3, RAB32, SERINC5, KMT2A, STT3A, FOS, ERMP1, JTB, DKC1, SYNGR1, DSG1, PTRH2, ADAM28, EIF3A, LBR, SUMF2, LENG1, MLLT1, SOD2, OSTC, EMC6, MORF4L2, PPP1R14A, SPPL2B, POLR2H, SPCS3, AQR, ATXN7L3, MT-ND3, LSM8, TALDO1, SRRT, ATF6B, MCOLN1, TRMT1L, RAP2C, SCAF11, VAMP4, MATR3, SERPINB6, HLA-A, GOT1, MCTP2, GP1BB, CMTM6, SNRPD3, GPR68, MOGS, TRAM1, DAD1, ISG20L2, TAGLN2, SNRPD2, CRELD2, KRT14, CEACAM6, MT-CYB, GSDMA, ATP5MJ, CCPG1, NDUFS1, DUS1L, TM2D3, SLC43A3, SRPRB, ARL6IP1, RAB24, OCRL, SIGMAR1, ALG3, GZMB, COX5B, ENPP4, VKORC1L1, SNRPF, SFT2D2, RER1, DIS3, CYB561D2, FNDC3B, SLC35B2, SRI, INTS1, SMARCA2, PTMA, DPAGT1, HK1, CNTRL, MTDH, PSAP, RNASEH2A, NFXL1, ARRDC1, GFER, RANBP10, ALG8, PPP6C, SPTBN1, DPM1, REXO2, CRELD1, FTL, ENDOD1, TMEM256, SYNE3, HLA-E, SPPL2A, ADPGK, TMED5, SPN, HMGA1, SOD1, ATRX, TMEM134, HDAC2, PORCN, COX7C, PHF3, TMEM164, TAF15, PTMS, MYO9B, KYAT3, SGSM1, KRT6A, CKAP5, JAM3, HNRNPUL1, KPNA4, SERPINB9

Column: mmc13.xlsx-Table_S17-Unnamed_12
Genes (601): LCLAT1, SLC2A1, SPTBN1, MX1, IDH2, STK4, USO1, BPIFA1, BLMH, CCT5, FMNL1, EHD1, PIP, ROCK1, KRT6A, UGGT1, OTULINL, ILK, PARK7, FPR2, NDUFS2, CCDC150, PFKL, ALDH16A1, PYGL, SCGB2A2, FGL2, PIGS, MMP8, AMPD3, SQOR, DIAPH1, HSPD1, NDUFA9, ITGB2, ATP6V1A, PREX1, XPO7, ACP3, PLEC, CAPZA2, MICAL1, YWHAZ, ANXA5, FCSK, CAPG, S100A11, S100A12, ISG15, DYNC1H1, LACRT, DSP, KRT10, RECQL, PSMC6, C3, IDH1, KIF14, PTK2, SLC16A3, TOR1AIP1, DAAM1, CCDC33, PRPS2, GAPDH, NAMPT, NCKAP1L, IDE, UGP2, HSP90AB1, GALC, SIPA1, TKT, RPS6KA2, ATP6V0D1, TUBB4B, KRT77, SUN2, TLR2, HACL2, HSPA1B, H2AC20, ANXA11, IMPDH1, BLVRA, SERPINB6, CPT1A, LUC7L2, CEACAM5, SYNE2, TNPO1, FGB, A2ML1, STT3B, ELMO2, KRT9, PPP1CA, FLG2, VRK1, TF, PSMC2, SACM1L, NNT, P4HB, C5AR1, CDC50A, ACTR1A, PPIP5K2, DSC3, ACSL3, CAPZA1, TUBA4A, TUBB, G6PD, ALDOA, KRT13, CLTC, TTLL12, FPR1, PSMC1, CYBB, STK10, PEAK3, UQCRC1, H2BC21, NMI, DDOST, CST4, SLC75A1, SPICE1, SAMHD1, ANXA6, QARS1, PSMD12, STAT1, MYO1F, DYNC1LI1, KARS1, ITGAM, SNX6, PSMD13, GDI2, CYBA, ATP11A, STXBP2, HSP90B1, IFIT1, XPNPEP1, GIMAP1, DMC1, ZG16B, RTCA, PPP2R2A, SERPINB4, ATP6AP1, MMP9, ACSL1, CAP1, MYH9, LTA4H, MCUR1, PPP3CA, DNAH5, ARHGAP45, DDX39A, PRPSAP1, FLOT1, EPB42, EEF1A1, SERPINA12, ALDH9A1, PIGR, ZSWIM5, SERPINB3, JUP, NPC2, PAICS, RSPH10B2, ELMO1, GNB2, EHD4, NAPRT, WDR81, S100A6, PTPN9, UBA52, SLC25A11, VARS1, DCTN1, RFX6, RPN2, ARG1, TKFC, CALML5, ATP13A1, PDS5B, CYFIP1, TMEM198, HADHA, DSG1, ALOX15, ANXA7, PRKCD, MMP25, AARS1, COPA, C4BPA, ASPRV1, LANCL1, CCT4, CNDP2, DNM1L, NDST1, TUBA1B, RAC2, ANXA2, ACTN4, CSK, CTSD, MYO18A, ATG7, PSMC4, PYGB, SLC4A1, TMEM43, IARS1, ATP5F1B, CCT6A, GMPPA, S100A8, HK2, SDHA, PRDX2, LDHB, DDX25, UNC13D, CYFIP2, ASAH1, ATL3, GBA1, CYP4F3, CPNE3, RNASE3, PGK1, AP2A1, ANO10, RARS1, A2M, PTPN6, SI, ADSS2, DARS1, ARRB2, LAMP1, PAK1, ALDH4A1, STT3A, LOC122526780, TYMP, TCIRG1, PRKDC, PGD, VCL, HCK, S100A9, SERPINA1, APOD, USP5, WFDC12, ADSL, HK3, MYL6, TPP1, S100A7A, WDR1, MYH10, DHRS7, ACOT9, RUVBL1, PLEK, ARHGEF1, PIK3CD, FGA, FGR, PDIA3, CTSG, PSMD7, HLA-B, IMPDH2, HSPA5, ORM1, EIF4A2, HDHD5, CFL1, MVP, CD177, ACTB, VPS35, ITPRIP, SAPCD2, CDSN, SLC15A4, SAMD9, FERMT3, KIF5A, COASY, HNRNPD, KRT80, MPO, TALDO1, CALR, EEF1G, QPCT, SERPINB1, CASP14, NCF4, LAMP2, DDX39B, CSTA, CAD, LCN2, VPS26A, PRTN3, TGM1, ACTN1, LTF, CORO1A, MAPK14, SCYL2, PARL, PSMD1, CSE1L, HSPA8, ACTR2, ACAP1, CAND1, FLOT2, FCGR1A, RNH1, KRT84, CAT, PSMD3, ATP2A3, PSMD11, ANKFY1, KRT16, ADGRG4, TUBB4A, CD274, GGCT, CCT3, CTSA, PPP2CB, ABCE1, DNAJC13, KRT2, CYRIB, MYL12B, ARPC1B, NIBAN1, ACTBL2, AZGP1, FARSB, UQCRC2, GART, MTHFD1, ALB, CCT2, ENO1, IFTAP, KPNB1, ERAP1, GNA13, RHOG, CXCR1, APMAP, KBTBD11, SORL1, GM2A, HBB, SEC23B, AMPD2, PIK3R1, DOCK2, CAPN1, HPX, TTN, PADI4, PADI2, NLRC4, HAL, CAPNS2, ELANE, CCT8, SURF4, IQGAP1, NSF, DYNC1I2, SEMG2, FES, PSMC3, NCF2, CCT7, DNM2, GSR, DCPH1, KCNAB2, EPX, SLF1, MT-ND4, KPRP, MAP1S, DEF6, APAF1, SBSN, COPG1, KRT78, ACTR3, LYN, ADGRG3, ACLY, DEFA4, SERPINB8, POTEF, STOM, GMPPB, PTPRC, ACTR1B, SPTAN1, ACAT1, TPP2, ARHGEF2, ALOX5, HSPB1, KPLCE, CLU, GNAI2, CREG1, MAP2K1, CPNE1, SLFN12, MARS1, LCN1, CPNE2, COPB1, PDIA6, LPCAT2, VIM, SNX27, MYH14, ACTC1, DSC1, ATP6V1B2, HNRNPU, MYO18B, KRT74, DDX17, AMY1A, DYSF, VCP, SPRR1B, FGG, GPI, PTX3, JCHAIN, FLNA, TCP1, DLAT, TPI1, CTSB, IMMT, PPP2R5A, MSN, SEMG1, PSMD14, RPN1, CORO7, DDX1, TTR, FARSA, RAD50, AHCY, MAPK1, CABP1, SERPINB10, NEK9, UBA1, EEF2, STK31, VTN, ZAP70, MAPK3, ALOX12B, SPMIP4, SPTB, S100A7, NAGK, DHX16, IARS2, COPB2, HM13, GALK1, VPS26B, AGPS, LDHA, TXN, ATP1A1, PPP1CB, SEMA4A, GANAB, TLN1, CTSV, ESYT1, LARS1, HSP90AA1, SMCHD1, GSN, NDUFV1, HADHB, PSMC5, PRKCB, VPS4B, FLII, CANX, KRT6B, LYZ, BPI, TXNL1, ALDH3B1, AIMP2, PPP2R1A, ACADSB, TRAPPC12, STRBP, KRT1, FDPS, ANXA1, UPF1, APOB, ACAP2, PFAS, ACADM, RPS16, OLFM4, NCF1, HGSNAT, PRKAR1A, SCGB1D2, DCD, ACSL4, LCP1, ALG11, PSMD6, KRT14, PDCD6IP, NDUFS1, PLCG2, STAT5B, HECTD3, LBR, NPEPPS, MBOAT7, TAP2, VPS18, EPRS1, KRT5, CPA4, PROS1, HP, GSDMA, INPP5D, VIPAS39, RP2, FABP5, TGM3, GARS1, SERPINB12, EIF4A1, SFN, PIK3CB, PIGK, TSHZ1, DHX9, TRAPPC11, ATP6V0A1, PKM, ZNF385C, FEN1, DHX15, KRT17, ARAP1, MYO1G, PSMD2, PDHA1, VAT1, SEPTIN5, SERPINA3, STAT3, ATP5F1A, GNAI3, FCGR3A

Column: mmc14.xlsx-Table_S19-Unnamed_2
Genes (28): ACTN4, B3GAT1, ACADM, ASGR2, ADRM1, GIPR, CD70, CYP27A1, ABCD1, ACP5, ACAP1, ADAM28, IL17A, ABHD3, CCL3L1, CBX6, CD22, AKT3, ATM, AICDA, BTN2A2, ABAT, ADAMTS3, AIM2, CREB5, ASB2, CCR2, AIF1

Column: mmc14.xlsx-Table_S19-Unnamed_3
Genes (27): CDK5R1, IL17RA, C1QC, DDX55, CD101, AXL, CYBB, APOL3, CD72, ADAM12, TBX21, CD14, AHSA1, AQP9, AHCYL1, CCL1, CASP3, SMCO4, BIRC3, CPA3, DAB2, AHNAK, CDA, CFP, CSRP2, CCNA2, CD180

Column: mmc14.xlsx-Table_S19-Unnamed_4
Genes (27): NIBAN3, CASQ1, DYRK2, CD79B, ADAM8, CD2, CLEC5A, CCL14, ARHGAP10, CMA1, DDX17, ADCY9, IRAG2, BST2, CDKN3, ALDH1A2, C2CD4A, CHST15, DAPK1, CAPG, C1GALT1C1, BTN3A2, BRIP1, ASGR1, C5orf15, CD109, PDCD1

Column: mmc14.xlsx-Table_S19-Unnamed_5
Genes (28): S100A12, CCT6B, BCL6, FCRL1, CCL3L3, CDHR1, C2CD4B, CTSG, CD86, DLC1, C1orf54, BLK, CCL23, AQP3, HIGD1A, ATP10D, AHCYL2, CCL20, RPL37A, CD300E, CD1D, F13A1, FOXP3, CNPY3, CDH2, ALDH3A2, CLCN5, FOSB

Column: mmc14.xlsx-Table_S19-Unnamed_6
Genes (28): C3AR1, IDH3A, NOTCH3, FCRL3, RRP12, CA2, CD200, CRTAM, DARS1, ENPP1, CD37, ALDH9A1, CXCR4, CD19, PGGHG, ALCAM, CCL4, ARHGAP15, APOBEC3A, UPK3A, CNPY4, CCL26, ITGA4, FCER1G, DNAJC12, CARD8, DCAF12, CD207

Column: mmc14.xlsx-Table_S19-Unnamed_7
Genes (28): B3GALNT1, DUSP6, GPR183, CCR5, BMI1, CD302, CD83, CREB1, CCL5, CASP5, DRC2, CCL18, FCER1A, ALOX15, FCGR3B, DYNLL1, ACTG1, CD300LB, MS4A1, CSF2RA, CD3D, FCRL5, FCGR2A, DOCK9, CPM, AKR7A3, IL3RA, L1CAM

Column: mmc14.xlsx-Table_S19-Unnamed_8
Genes (29): FCRL4, ATP5F1B, CD3E, CNR1, TNFRSF17, GPR137B, CRTC2, SMPX, EXOSC9, FCN1, CTSZ, MMP25, CD160, FGF7, NR4A3, CD209, MAGED1, FCRLA, AMT, BBS12, FCGR2B, GNAI1, CEACAM3, LIPA, CCNB1, BZW2, GPRC5C, ANXA5, CD84

Column: mmc14.xlsx-Table_S19-Unnamed_9
Genes (26): BST1, CD33, ATP6V1B2, CXCL1, MYC, IL17C, ATP5MG, FKBP4, CD63, HAL, HDAC9, CNR2, CCR7, LAMP3, CRTC3, ST3GAL6, ARL1, EZH2, CD3G, GRIN1, FGF2, CD55, FTL, LRP1, NUCB2, FCGR3A

Column: mmc14.xlsx-Table_S19-Unnamed_10
Genes (28): CD69, GLUD1, IL17F, LRRC42, CD151, FERMT3, CYTH1, DUSP2, GNG7, INKA2, CFLAR, ATIC, OFD1, CFL1, EIF1, HLA-E, GDE1, NRP2, RUNX2, DEPDC5, COL4A1, GPR18, HDGFL2, HSPA6, HLA-DQA1, CD36, CSF2, ATP6V1A

Column: mmc14.xlsx-Table_S19-Unnamed_11
Genes (28): MICAL3, CEBPA, CD8A, CMKLR1, EIF4A1, KLRC1, BCL2L1, FFAR2, KRT86, IL17RC, HVCN1, CD47, OGT, IL34, CYLD, DAZAP2, ITGA9, PDE6C, DAXX, GPSM3, ESCO2, GM2A, MARCO, CDK5, ATP5F1A, OSBPL1A, SORL1, PORCN

Column: mmc14.xlsx-Table_S19-Unnamed_12
Genes (28): ELMO2, IL17RE, MAK, RNASE3, RUBCN, DAPP1, PDE4B, CAPZA1, MLST8, IL18BP, CTBS, NCOA4, ETS1, CD48, PDIA4, ADA2, GUSB, FUT4, MMP12, C1QB, PSMC4, FPR1, SOX5, SPIB, CETN3, IL10RB, DGKH, PKD2L2

Column: mmc14.xlsx-Table_S19-Unnamed_13
Genes (27): NEFL, CD52, FYN, LILRA5, KLRF1, EXO1, GPR65, CSE1L, NCF1, UPP1, PHLDA1, IL4R, CLEC10A, SERTAD2, S100A4, DLL4, CXCR1, IL23A, FCRL6, FPR2, MNDA, ELMOD3, SNURF, IL1RN, ICAM2, HLA-DOB, STAT5A

Column: mmc14.xlsx-Table_S19-Unnamed_14
Genes (26): ENTPD5, RDX, SIGLEC8, FLT3LG, SPCS3, STAT5B, HIVEP2, SIRPA, IL5RA, CD53, DPYD, STEAP4, GEMIN6, LGALS1, CLEC4A, MRC1, EXOC6, IL21R, ITGAL, GLIPR1, ILDR1, FRAT2, IL32, PLA2G4A, PDGFRL, NOL11

Column: mmc14.xlsx-Table_S19-Unnamed_15
Genes (28): MGAM, CSF1R, GPR27, TLR9, PNOC, GSS, ERBB3, CD59, ITGAM, RRAGD, GZMM, LAMP2, MS4A6A, KIR2DS1, LONRF3, TMED2, NTRK1, GNLY, SLC6A4, IARS1, PTGS1, RAB27B, P2RY14, MAPK7, MARCKSL1, CCNA1, P2RY10, METTL21A

Column: mmc14.xlsx-Table_S19-Unnamed_16
Genes (27): IFITM2, FCRL2, REPS1, RARA, PELO, LILRB5, ENG, DACH1, F11R, KLHL7, PTGS2, ITK, C5AR2, CTSS, SP100, SH2D6, CEACAM8, HAPLN3, KIR2DS2, CD6, RBMS3, TOGARAM2, GPT2, PARVG, BTNL8, MBP, TACSTD2

Column: mmc14.xlsx-Table_S19-Unnamed_17
Genes (26): MMP15, CLIC2, GZMA, RNF128, KLRG1, DAPK2, SCG2, TXNIP, TNIP2, KIF11, CD68, BACH2, EGR3, INPP5F, ITGB1, PLEK, RNF125, RNASE2, PSAP, KIR2DS5, NOS2, CXCR2, SYNM, HLA-DMB, KRT80, FCAR

Column: mmc14.xlsx-Table_S19-Unnamed_18
Genes (26): PILRA, SIGLEC1, STAP1, SRA1, ADGRE3, COX7A2L, CR2, HLA-DPA1, TNFRSF10C, CYRIA, CD7, PTGER2, IGF1, ITGB2, ABCA1, MS4A2, RAB38, KNTC1, DPP4, LAMC1, PNPLA6, HSPA4, TMPRSS3, GZMH, PRSS23, CAVIN2

Column: mmc14.xlsx-Table_S19-Unnamed_19
Genes (23): LRRC32, TNFRSF11A, ITGA2B, TMBIM6, LCORL, NUF2, HLA-DPB1, GATA3, KLF5, SIGLEC14, TNFRSF6B, FASLG, CD96, ABCB1, TCL1A, PTGES2, PTGIR, PLAU, CREB3L4, BASP1, HSPB6, GZMK, TAGAP

Column: mmc14.xlsx-Table_S19-Unnamed_20
Genes (23): ZCCHC2, FCGR1A, ST8SIA4, ADAMTS12, PRC1, CSF3R, SIGLEC6, ISM2, PQBP1, LMNB1, LSP1, GABARAP, MC5R, CFHR3, IL2RB, AKNA, CSF1, S100A8, TREM1, BIRC5, TOX4, IGSF6, IFI16

Column: mmc14.xlsx-Table_S19-Unnamed_21
Genes (21): CHRM3, LIME1, FN1, NDUFB9, ARHGAP25, HK3, S100A9, LCK, TEX264, PSAT1, CDC25C, SLC18A2, MICA, CSNK2A2, ANK1, TAL1, TREML1, UBA52, STAB1, ITIH2, GPX1

Column: mmc14.xlsx-Table_S19-Unnamed_22
Genes (20): KDM4C, KRT23, AMPD2, MPL, VNN1, RGS1, CDC7, TFEC, FSTL1, MPZL1, CSTA, IKZF1, PKM, NCAM1, CCL21, RHOA, CLEC7A, LTK, ULBP1, ANKRD22

Column: mmc14.xlsx-Table_S19-Unnamed_23
Genes (18): KIR2DS4, B3GALT2, CD27, COL23A1, CENPF, CLTB, CSTB, NCR2, RTKN2, PROK2, SLC25A37, NFKBIA, SFXN3, FES, FABP1, TIPIN, NKG7, FUCA1

Column: mmc14.xlsx-Table_S19-Unnamed_24
Genes (18): NRP1, KIRREL3, PIK3IP1, CAMTA1, CD38, NPL, RALB, TPK1, SAMSN1, CXCR6, FABP5, C1orf162, TNFSF14, GBP3, SIRPG, COL4A4, SETD7, CTPS1

Column: mmc14.xlsx-Table_S19-Unnamed_25
Genes (17): TREML4, GLS2, PTRH2, SMAD4, RETNLB, CCR9, SELL, FADD, PDCD1LG2, SIK1, FZD2, CTSD, UQCRB, DHFR, CLEC17A, SDCBP, COL5A3

Column: mmc14.xlsx-Table_S19-Unnamed_26
Genes (17): TIMM13, GRB2, EVI5, VNN2, MFAP3L, TRAT1, CLEC9A, USP9Y, GASK1B, TRIB2, RNF141, PDCD6, FST, DAB1, NFATC2IP, CD40, STX4

Column: mmc14.xlsx-Table_S19-Unnamed_27
Genes (14): MINPP1, PRDX1, ZAP70, XPO6, TRADD, GATA2, SEC14L1, PTGDR2, GSTA4, MICB, HNMT, LST1, WIPF1, DLEU7

Column: mmc14.xlsx-Table_S19-Unnamed_28
Genes (13): RAE1, RPS24, CLEC4C, MSRB1, ZCRB1, GMPR, BCL2, IFT80, SLC15A3, HELLS, KIR2DL1, DOC2B, VIM

Column: mmc14.xlsx-Table_S19-Unnamed_29
Genes (11): KIR2DL3, EMP3, CDC5L, CD4, TNFAIP2, RPS7, XRCC6, IL26, EMP1, HDC, RAET1E

Column: mmc14.xlsx-Table_S19-Unnamed_30
Genes (10): HEY1, CD300LF, FGF18, F12, NME8, KIR3DL1, RPS9, LAIR2, SIGLEC7, UBD

Column: mmc14.xlsx-Table_S19-Unnamed_31
Genes (9): DBNL, FRMD4A, ACTR3, KIR3DL2, ABTB1, HOXA1, FURIN, FUT5, SIGLEC9

Column: mmc14.xlsx-Table_S19-Unnamed_32
Genes (9): KLHL21, RAB1A, GAB3, NCR1, FZR1, TYRO3, CCL13, HS2ST1, CRYBB1

Column: mmc14.xlsx-Table_S19-Unnamed_33
Genes (7): FOSL1, PHRF1, HS3ST1, CHST12, SLA, GATM, HRH1

Column: mmc14.xlsx-Table_S19-Unnamed_34
Genes (7): HLA-DQA2, WNT5B, CLIC3, GFPT2, TSLP, IGFBP5, BCL11B

Column: mmc14.xlsx-Table_S19-Unnamed_35
Genes (6): IVNS1ABP, KANK2, SIGLEC5, SLC7A7, GPR25, CDH3

Column: mmc14.xlsx-Table_S19-Unnamed_36
Genes (6): KIR2DL2, GREM2, SLAMF9, LDB3, SPP1, MYL6B
